Paper: PMC5861095
Source: Rummagene, which extracts columns of genes from supplementary tables. Genes are given as human symbols even where the study used another organism, and not in the table's order.

Column: 41598_2018_Article_23350.nxml--Haplotype
Caption: Haplotype frequencies were estimated using Arlequin (Table **3**)  Haplotype frequencies by district and for all the samples combined. Maximum-likelihood (ML) haplotype frequencies were calculated using the EM algorithm in ArlequinS/PGATTGTTGCTATGACGGTTACGGC
Genes (5): TAT, GGCT, GLS, TGM2, GLYAT
